Source: Rummagene, which extracts columns of genes from supplementary tables. Genes are given as human symbols even where the study used another organism, and not in the table's order.

Genes (14): ABCG8, BIN1, CTNNA3, DMD, GPD1L, MEGF10, NOTCH1, PCSK9, POMGNT2, RASA1, RYR2, SCN2B, SCN5A, SYNE1
Column: fmed-08-647412.nxml--Gene
Caption: this family. A summary of the genetic variants is provided in the table below (**Table 1**)  List of genetic biomarkers recorded by INVITAE cardiology genetic test (SCD – sudden cardiac death, SNP – single nucleotide polymorphism, VUS – a variant of uncertain significance)ABCG8BIN1CTNNA3DMDGPD1LMEGF10NOTCH1PCSK9POMGNT2RASA1RYR2SCN5ASCN2BSYNE1

Paper: PMC8019733
